Gene lists read by software from the paper's tables and supplementary files (Rummagene). Names were converted to human gene symbols, whatever the organism studied; row order is not kept.

Genes (25): ARL13B, ARL6, B9D1, B9D2, BBS10, BBS12, BBS2, BBS4, BBS5, BBS7, BBS9, CC2D2A, CEP290, DYNC2H1, IFT43, KIF7, MKKS, MKS1, NEK1, OFD1, RPGRIP1L, SDCCAG8, TMEM216, TRIM32, TTC8
Column: 431_2011_Article_1553.nxml--Main_features
Caption: recurrence risk and constitute a heterogeneous group with currently 13 causative genes known (Table **4**)  Other syndromic ciliopathiesBBS1ALMS1Nephrocystin-3INPP5EMKS1OFD1IFT80/WDR56EVCIFT122/WDR10

Genes (6): ALMS1, BBS1, EVC, INPP5E, MKS1, OFD1
Column: 431_2011_Article_1553.nxml--Corresponding_protein
Caption: recurrence risk and constitute a heterogeneous group with currently 13 causative genes known (Table **4**)  Other syndromic ciliopathiesBBS1ALMS1Nephrocystin-3INPP5EMKS1OFD1IFT80/WDR56EVCIFT122/WDR10

Genes (22): ALMS1, ARL13B, ARL6, BBS1, BBS10, BBS12, BBS2, BBS4, BBS5, BBS7, BBS9, CC2D2A, CEP290, INPP5E, KIF7, MKKS, MKS1, OFD1, SDCCAG8, TMEM216, TRIM32, TTC8
Column: 431_2011_Article_1553.pdf-6-Unnamed_1

Paper: PMC3419833
